Paper: PMC6904379
Source: Rummagene, which extracts columns of genes from supplementary tables. Genes are given as human symbols even where the study used another organism, and not in the table's order.

Column: 467_2007_Article_435.nxml--Gene
Caption: high level of heterogeneity, culminating in the discovery of not one but, so far, 1**2**  BBS genes identified so far (IFT intraflagellar transport)BBS1BBS2BBS3/ARL6BBS4BBS5BBS6/MKKSBBS7BBS8/TTC8BBS9/B1BBS10BBS11/TRIM32BBS12
Genes (8): BBS1 BBS10 BBS12 BBS2 BBS4 BBS5 BBS7 TRIM32
